Paper: PMC5953761
Gene lists read by software from the paper's tables and supplementary files (Rummagene). Names were converted to human gene symbols, whatever the organism studied; row order is not kept.

Column: v1.xml-Table_1-Receptor
Genes (5): MC5R, MC4R, MC2R, MC3R, MC1R
